Source: Rummagene, which extracts columns of genes from supplementary tables. Genes are given as human symbols even where the study used another organism, and not in the table's order.

Genes (980): PITHD1, CNOT6L, RAB35, PAH, WASHC1, TLCD3A, VAMP4, NOSIP, CDC14A, FADS2, NCKAP1, SRP19, SLC18B1, NMRAL1, RPS19, ANKIB1, RHOA, ST13, SEC22B, CAMK1, RPLP2, VAPB, DIAPH1, TFDP1, CERS1, TLCD5, TPPP, FUBP3, RHEB, DCTN6, PSMA7, TAF10, CCDC12, TNFAIP8, NUDC, SF3B2, TM9SF4, PCNA, HSP90AB1, LRRC10B, SRPK3, SIGMAR1, RNF150, SURF4, FAM76B, IST1, SPRYD3, RSPH9, TMEM185A, CAND1, PIR, RGS3, SYT9, NSF, TPMT, YWHAQ, PTPA, BLK, FAR2, PPM1E, TXNRD1, DBNL, EPN2, LAMTOR2, RIOK3, TMED2, BDH2, ABL1, SLC8B1, EIF3J, SCP2, RAB7A, MACROD2, FKBP15, NFKB1, CTSZ, COX5B, FDPS, PARD6B, MAPK3, TKT, DDX17, USP47, MRPL21, CCDC33, LASP1, YIPF7, RPL36, PARP3, TMPO, TTYH2, MYEF2, RBM39, HNRNPK, SELENOS, TPT1, RWDD4, CYB5B, CYB5R4, RASA1, HYPK, RPL6, DYRK4, CANX, EIF4G3, MAPK10, HDAC2, TMEM243, STEEP1, TMED4, COPE, UQCRFS1, RPN2, ABI2, TLN1, HTATSF1, CCNY, MIER3, PDHA1, COMMD8, KLF8, NECAP1, ALG12, DRC1, PSMA4, MYL6, SHOC2, RAB1A, PXMP4, UBE2F, NEDD9, SLC37A1, AP3D1, CSNK2B, CTSA, NNMT, PPP2R1B, VPS28, CYB5D2, CERT1, NGB, PIGL, DUSP10, KRTCAP2, MOB4, PRKAR2B, ARPC1A, FAH, STT3B, SOX14, TEKT1, PDIA6, PIP4P2, UBIAD1, HACL2, CDA, RPL35A, PTGES3, RAB13, HMGCS1, SH3GL1, TTC39C, ATP6V1E1, SF3B1, SSBP1, ARHGDIA, PLA2G7, SART1, FAU, DNAH8, NUDT14, RNASET2, PLBD2, GET4, SUOX, COX4I1, KHDRBS1, RAC2, DARS1, MAFB, RPS7, TAGLN3, TMEM192, RAB2B, ALDH3A2, RAB5IF, CORO1A, PRKCSH, RAB30, POLR2I, TMEM14C, TRAPPC2, AIF1, PXK, CIMAP1A, PLIN2, PSMD14, NXN, WDR13, NBR1, YBX2, GSR, IFI30, PFDN5, CDK11B, GTF2A1L, MAP2K4, WDFY2, VDAC2, RAB20, MPDU1, PDCD5, TPRG1L, CACYBP, ATP5MG, EMC2, VPS11, NOVA1, PPP2R5B, SELP, ATP6V0A1, DRAM2, RFFL, TAX1BP1, NAPA, SNRPB, PRPF19, CFAP276, COX6A1, CUL2, CS, HTATIP2, ZDHHC8, TMEM230, ACSBG1, CAP1, PPP3CA, PANK1, NELL1, NPEPL1, DYNC1I2, DENND1A, LIN52, STX7, FKBP5, ABCA5, AKT1, FKBP8, TP53INP2, EPB41L2, TRAPPC4, FRS2, YIPF5, AKIRIN2, GCK, CFAP298, TBC1D10B, GLOD4, RASGRP1, ATP5F1D, RPLP1, CAB39L, LMF2, PCBP3, HDHD2, GNAQ, ATP5PD, NABP2, TSPAN7, CLK2, ACOX1, SLC36A4, NUDT9, RFC5, CAPN1, STK24, SYNJ2BP, PDCD6IP, UNC119, AP2A1, CHMP4B, PURA, CIAPIN1, EFCAB5, M6PR, HAPSTR1, MAOB, SRSF5, VKORC1, SAP18, NIFK, MAP3K2, COMMD6, LRP5, LAMP1, KLHDC8B, ATP5F1A, NDUFS2, POMP, UQCRB, GSTO1, CCT4, CRY2, MRPS35, LSM7, IPMK, HEY1, ASPDH, TOMM70, TPP1, SYNPR, CAT, CLINT1, GYG1, LGALS9, HNRNPU, TXNRD3, RNASEH2A, GALK2, SAGE1, GPALPP1, CHP1, DAZAP2, PSAP, BTF3L4, CDO1, RPL17, MRTO4, MROH1, LIMS2, HSD11B1, AP1G1, HVCN1, ADTRP, AIFM3, G3BP2, CHCHD1, NNT, TMED7, TRIB2, SLC38A5, RPSA, TMBIM4, MLST8, BANF1, MRPS28, OSBPL9, CDH23, ATP6V1G1, RSL24D1, ANP32A, GYS2, ATP7B, CSRP2, MTMR14, MACROH2A1, SERBP1, DESI1, LEPROTL1, HADHA, PPP1R16B, COPS8, RPL28, RPL23A, STIP1, EEF1B2, CTH, RAD23A, LKAAEAR1, MRPL22, ATP13A1, DGLUCY, NDUFS4, PSTPIP1, ATP2B1, KLHDC3, TMBIM6, CCT6A, MAP2K3, NACA, P2RX1, ACO2, GCA, SSR2, PRSS12, BOLL, SH3YL1, SLC25A38, MRPL12, HMGB2, PARVA, PPT2, SPTLC2, PSMG4, ABCB1, ATP6V0B, COPS5, TPK1, ABAT, DBR1, SPMAP1, SCAMP1, DOLK, CCDC22, POLE3, PRKACB, BRIX1, MCU, ZDHHC7, CCT8L2, LETM1, PTPN5, HEATR1, CCT3, TMEM116, HEXIM1, REEP5, ZFAND4, BTG1, SQSTM1, CAMKMT, MUSK, HNRNPH1, RPL24, NPC2, POLDIP3, NHP2, AGXT2, UBL3, YAP1, KCTD5, ARPC2, PDCD6, NPC1, SLC25A36, CAPRIN1, SSR1, PPP2R5D, KCP, NOP58, SDK2, DNAJC5, AQP3, PSMD8, GDI2, AP3S1, SDCBP, ANKLE2, ACYP2, COMMD1, ZC3H10, C9orf78, CBFB, MANF, BNIP1, COL11A1, NUP62, EIF3H, ADAMTS20, SIAE, MYO1E, GPI, MPEG1, PPIL1, AGTRAP, LIN7C, ABCB6, NIPAL1, BLOC1S4, RAP2C, CALU, FOXL1, TVP23B, KCMF1, PCTP, UTP11, UBQLN1, WDR1, MTO1, SFT2D1, PA2G4, EIF1B, SGPL1, KAT7, TOMM40L, APOL3, BPIFC, HIP1, TRMT44, PSENEN, POLE2, MMGT1, CNIH4, ZC3H14, CORO7, TXNDC8, DLG2, TK1, VPS35, ERAP1, SRSF2, LARP1B, NT5C3B, CCDC91, PPP2R1A, ARFIP1, IFT20, PI16, U2AF2, TBC1D15, N4BP2, USP32, GHITM, SPG21, PEX11B, RWDD1, GMFG, ELOVL4, HPRT1, MOSPD2, DPM3, MOCOS, LZIC, RAB8B, GSS, MTCH2, STK39, ATP6V1A, HM13, GLUL, UPP1, SLC44A5, DPP7, FDFT1, EMC7, MLX, MAX, PTGR1, COPS7B, UQCRC2, BET1, GTF2A2, MOB2, TXNDC9, ILK, HDLBP, UGT8, HARS1, ACTR8, NAP1L1, SNU13, SPRYD7, CTNS, TBC1D19, PGAM5, PPM1B, SERINC3, TMOD1, CTSV, PFDN1, SRP54, SNX5, LCMT1, NUDT18, LMNB1, CSNK1E, MRPS10, CAPN6, XPNPEP3, SURF2, GCLM, EIF3I, GSK3B, RETSAT, TALDO1, SEC61B, ELOB, MELK, SREBF2, TOMM22, COPS6, WASF1, EIF3M, GRN, NCAPH, CYRIB, RSL1D1, PTPRA, COPB2, CALR, RPS25, MLLT3, NAA15, RPL14, DUSP22, MIDN, RAB9B, PRXL2B, TMEM234, FSCN1, BAK1, ARHGAP42, ARPC3, CD36, RNF157, TMEM254, RECK, KCTD20, PHYH, NOP56, SLK, SLC35F6, RSU1, FGFR1OP2, ALDH1L2, ABHD17B, NMT1, PICALM, R3HDM1, RPL7, PLEKHF2, DDX11, ABHD2, PITPNB, CYP51A1, ATP5F1B, TYW1, RPL9, ATP6V1H, VPS37C, ARCN1, RDX, MSMO1, AGFG1, ARRB1, NOP16, ACP5, TRA2B, ATP2A1, PABPN1, SUB1, RNF121, MRPL55, ORMDL3, RRP8, DDOST, TMED5, DCUN1D1, SHMT2, GOT1, CSNK1A1, CNOT3, RTKN2, POLR2H, MAP1LC3C, WT1, ATP5PO, RBFOX2, MFSD8, TBC1D24, PDCD4, PRKCA, HACD2, PSME3, IYD, GPR180, MYH3, EPHX4, ARPC5, PDIA3, DYSF, TSNARE1, HELZ, PDPK1, PXMP2, EPDR1, ATP2A2, MAP4K4, VCL, TEX261, AHCY, HSPE1, DAZAP1, DRC4, GRB14, WASHC4, PKM, POU1F1, PSMB5, SGTB, CDC34, CPNE1, RNASEK, CNIH1, NCOA7, GRK3, RNH1, SNAP25, TUBA1C, PIK3CB, NOSTRIN, SPTLC1, CISD2, EIF3B, ZNF593, BIN3, EIF1AD, HSP90B1, STOML2, TBXAS1, RAD21, CARS1, FES, UGDH, UTP25, EHD4, CHMP5, PRKAR1A, ERP44, SLC19A2, HSPG2, TMEM35B, LITAF, TEX55, GOLGA7, PRSS35, HSD17B12, IDI1, FAM32A, MAEL, EEF1E1, VPS45, PABPC4, COMMD5, PPP1R2, RPL22, EIF2S2, EIF3K, SNRNP70, VTI1B, TRAM1, ATP8B4, MRPS6, SNX4, CTDSPL, POLR2D, GCDH, TAF15, LMAN1, CNN3, KIN, OSTF1, NPEPPS, LUC7L, ELOC, MRPL15, SLC2A4, EDF1, SPCS3, CLTA, PMM1, RABIF, RAB3D, PLEKHA1, ANO4, CDYL, P4HB, CMPK1, TGFB1I1, RAB32, MAPK14, SLC3A1, RBMX, MAPKAPK3, MICOS10, ARFRP1, UBA1, PTEN, CLTC, TSPAN3, AIMP1, CHMP1B, AP2M1, RMDN1, BLOC1S2, RCN1, PHYKPL, ATP6V1F, ARL8B, CDC37, GSTM3, EIF4H, DDAH1, CHMP2A, LUC7L3, INSIG1, ACACB, HPGDS, RRAS2, CDK1, AQR, TYR, UPF1, SNF8, PUF60, DHRS7, PTPRQ, ZNF622, FNBP1, RPL21, DDX3X, HSPA5, ERGIC3, TUSC2, BIN1, LIPA, KPNA4, PPIC, CYCS, TRAF5, EXTL2, ACSBG2, PDLIM7, EMC8, KPNA2, CHMP2B, NAPG, XPR1, ABCC1, CSNK1G2, HSDL2, RANBP1, AFG1L, FERMT2, SIRT7, PAPOLG, EIF4EBP2, TRAF1, NDUFS1, GTPBP1, APH1A, SPOPL, CTSO, NLK, STOM, ALDH4A1, DHDH, GPSM2, TNR, RNF113A, ZDHHC13, PEF1, NCOA5, DAPP1, BICC1, PDIA4, CUL5, RHCG, NCK2, SLC29A1, MDH1, RPS12, DSTYK, ZFR, BZW2, SGK1, MOXD1, RPA2, NPL, STXBP1, SPCS2, ISYNA1, LEO1, ADPRH, UBE2M, CRAT, SNX2, CRKL, SORCS1, ZDHHC14, PFKFB2, NANOS1, TXNDC15, ZMYND12, CBR1, CRTAP, DCAF7, HDAC11, PES1, CWH43, PGS1, STX6, VRK1, OAS3, RRP7A, AKAP14, HCLS1, VWA5A, RAB10, UCHL3, SSR4, RHPN1, IDH1, INTS14, RPL19, EPB41, MYDGF, SRPK2, RNF213, SND1, SYF2, AP4B1, SPRING1, GET3, LMNB2, ATP6V1C2, FTH1, WWP1, RAB21, SCRIB, TNC, PSMB3, TM2D2, MAT2B, ADAMTS9, PRKN, PECR, CNPY2, PSMD13, KYAT3, PDCL, FRRS1, NIPSNAP1, BRMS1L, EIF3E, SLC4A7, ATP5F1C, ATG3, EXOC1, ATP5PB, RPLP0, RAB43, FAM78A, SLC29A3, CDS1, FRK, METTL15, SCD, CTSB, MTMR2, PIWIL1, PPT1, PSPH, UQCRQ, SLC25A29, G6PD, SPMIP8, CSE1L, NMD3, MSI1, IFRD1, PRPF38B, AP3M2, TBCA, NDST1, RAB24, MFSD1, LAMTOR3, RPL13, RNF41, WNT2B, HMGCR, PDAP1, COMTD1, PSMB1, FOLR1, CTSC, CA4, TUSC3, HERPUD1
Column: ECE3-15-e72786-s005.xlsx-50-1000-Preferred_name

Paper: PMC12723187
